Paper: PMC11541570 (part 2 of 6)
Gene lists read by software from the paper's tables and supplementary files (Rummagene). Names were converted to human gene symbols, whatever the organism studied; row order is not kept.

Column: 12276_2024_1289_MOESM4_ESM.xlsx-BT549_torin-Unnamed_0
Genes (774): NNT NAT1 AHCYL2 PTPN9 NFATC4 OAT ERO1A NOP58 ZNF211 PCDHGA6 PTPN11 BCS1L TMEM214 HERC3 DSCC1 NPR2 ZNF883 SPON2 RAB27A MFF CD70 PRKCI CDCA2 NEK7 UBA3 RBBP6 PPP2R2A NUP188 SATB2 TIPRL ACP2 HNRNPH3 ZNF696 PAXX MAP1LC3B2 RNF114 PEX10 TLCD1 ZNF774 PRPF40B COX11 DNAJC7 FERMT1 IPO4 STRADB PSMC3 MYL5 TBC1D25 TRMT44 RABEP1 PACSIN3 ORAI3 APIP GCN1 LARS2 WASHC5 STAG2 RSBN1L ZFTRAF1 ICE2 PI4KB RNF217 CHIC2 CACTIN COX7A1 TLK2 FAM120AOS DNTTIP2 ARFIP1 UNC93B1 ROCK2 FURIN DDX19A WDR76 ZNF45 XXYLT1 RASSF4 SMARCD1 BCL6 MRPS27 ISG20L2 DENND2B MGP ZC3HAV1 WASHC4 NOP2 DEDD TBCCD1 PAFAH2 ZHX1 PPP1R26 ZFAND2B NUDT12 CKB NT5C3A EEF1B2 WDR74 ANKLE1 ZNHIT2 NOLC1 AKAP10 DDX46 C15orf61 ZNF544 HMCES MON2 ZNF316 TTI1 COQ9 NUF2 POLR2B NSMCE4A PRKAR1B IDH1 FKBP2 DCAF6 CDC27 SNRPA1 CFAP36 FXYD1 ANKRD40 INTS4 COMMD10 UBE2E2 JMJD8 BCL3 ANKMY2 NASP RSPRY1 FBXO27 TNFRSF10A UFSP2 SLC9A7 FBXW11 TUBB4A HINT2 EEPD1 PUS7 COP1 SACM1L SLC61A1 ZFX ZNF300 RAB28 MARVELD1 LIG3 OSTM1 SEC63 ITPKC SLC35A3 DAAM1 SEH1L ZNF571 SOCS4 POGLUT1 ARPC4 C14orf93 ILK ATF1 RAD52 DNAL1 MTA1 TAF1A NRN1 SHFL ITFG1 SMYD3 ASNS MKNK2 PON2 SHISA4 GPRASP2 PFDN4 MRRF CDKN1B SRSF5 TKFC ALOX12 MBD4 SUOX NENF FHOD1 ZNF559 EHBP1 SAMD10 RBBP9 SLU7 NSUN3 CHUK CCNB1IP1 CZIB ARNT DMAC2 IPPK FOXD1 MRPS22 ATP6V0B CKAP5 POLE2 USP13 SGO1 GDAP1 STRADA RUSC2 NAGK MRPS28 NBN ST3GAL1 MLLT1 KLHL5 IFNAR1 ARMC7 TCF12 CENPA ZNF672 PLEKHA8 COG1 ALKBH1 SYNC KATNA1 ZNF346 PRR11 NUDT14 RUNX1 RBM14-RBM4 DPCD SRPRB NRBP1 KPTN DCPH1 ZC3H18 PLP2 HROB OSBPL9 ZSCAN5A NR1D2 CEP63 SLC22A4 SLX1B CRACD ARTN BIN1 SLC30A5 SETX POLI TASP1 PHACTR4 PSTPIP2 PLEKHO1 TTC21A CAMTA2 TK1 NRP1 UBASH3B INPP5B PNPLA3 KRABD1 FAM13B GSR CLEC16A MRPL10 CCDC34 MCU PROSER1 AHNAK2 GALNT7 BUB1 FMNL1 DLG4 PDE8A WRN NAB1 MOV10 COMT CDK6 L1CAM HIF1A SMC2 NUP62 E2F8 C10orf88 SAFB TTLL4 MTIF3 SNAP47 CTU2 TLN2 ADGRG1 PAPOLA ALKBH6 TXNDC17 RAP1GDS1 U2SURP DHX38 PRIMPOL WDR36 ATE1 RAB9A PHKB HTT DUSP11 GALK1 ECT2 LIN37 PPP1R21 PET100 LIMA1 SRP54 ASS1 CNNM3 ZNF177 GINS3 PLA2G12A FAM53C EED ADARB1 CCDC77 PHPT1 LCOR MRPS7 SIPA1 CTTN PIGG TRMT1L ZNF506 SF3A3 SPG7 POLR3C MYL6B RAVER1 OGG1 NCAM2 SLC41A1 NUP214 PAIP1 UTRN PAXIP1 NUP210 SARS2 PTCD2 ZNF415 NPIPB3 SLC16A6 ANK1 TICAM2 TWSG1 IFT81 SEC22A NUP35 ARSJ FAM114A1 SIN3A ATXN3 THBS3 POLE4 CEP83 MTMR2 DST COL1A1 LRP1 ADAMTS2 ARHGAP21 GPCPD1 GULP1 FRA10AC1 TSNARE1 TJP2 KCTD2 TINF2 FRS2 SVIL APPL2 FMNL3 IP6K2 NUDCD1 DIS3L SLC12A2 ZDHHC13 TRPV1 CLSPN NUP85 ARHGAP45 RPAP1 DCBLD1 ITGAE C4orf36 ZNF232 SAT1 RARS1 PPP1R37 SLC39A10 DTYMK ARB2A RPAIN CLCN3 AK1 WDR1 PHGDH NHEJ1 DEGS1 SDR39U1 TOMM40L STX5 FLYWCH1 NCBP3 SIRAL2 STX12 SCYL2 ZNF74 TMUB2 NUDT6 STIP1 CRLS1 WDR11 NSUN6 ZNF610 FOXRED1 NR1H2 BRCA1 MANF AGGF1 ERMP1 RIOK2 FUOM CCNK BCAS3 VAMP1 ADORA2B NUBP2 CD2AP DRAM2 SCAMP4 WDR62 ATP11C SGF29 STX10 SUDS3 SIK2 ZNF583 ATG4D NAGLU SMC4 GORASP2 EFNA1 RNFT1 GINS2 TP53BP2 MFSD6 STC2 DPH1 ADAM12 DCLK2 AKAP8 MRPS5 AGO4 SCRN3 ACTR3B GALNS RUMY1 ZNF562 ZNF33A TMEM39B ZNF133 PUF60 KIAA1586 IL6ST CFAP410 SPACA9 ANKRD17 GET4 CNPY4 PHF14 CSRNP2 MTX1 TEX2 LAMA3 OTUD4 PRPF38B HAUS1 MSL2 RCOR3 SRRD CDK15 CNBP SCAF8 STIM2 RBFA DDRGK1 TOM1L1 AKAP1 ASF1A NECTIN3 GABPB2 NEDD1 E2F6 SLC25A13 ZNF530 TRMO SGK3 R3HDM1 TNC TRIM16 NBPF11 PLRG1 P4HTM ACAT1 DNAAF5 EIF5B EDC3 RMP64 GMPR2 CYBC1 TAF6 EIF2B1 DENND6A ENY2 ORC6 MTERF2 NMI USP47 PIGB ELOVL6 SLC25A17 GFM1 MDM2 BTG1 CAV2 DHFR PNPLA4 PLCB3 ZNF692 SANBR NOTCH3 AOPEP SPIRE2 EHBP1L1 SLC3A2 UQCC5 TCEAL4 SPATA33 CANX ZNF695 SPATS2 LAS1L ATF3 ASAP2 LGR4 WDR45B NSD2 COG7 GKAP1 EXOSC7 ERVK3-1 RMC1 LCAT TBCE AMMECR1 BLOC1S1 MAMLD1 RPL23 SPIN3 BIRC3 SNRNP70 PRTFDC1 GOLGA5 BBLN DPYD SUSD6 MFAP2 EIF2B3 MED18 DLX1 POU2F2 EXOSC8 XPO1 LRRC20 NEGR1 EOGT NR1H3 MTG1 KSR1 PHF10 PPP1CB TM2D3 WWP2 EGFL7 GSTO2 GNB4 ZSCAN25 VBP1 BCAP29 TCTA ZDHHC16 INTS9 SNW1 ISOC1 EIF4G3 KMT2E SLC6A8 STAT5B NRF1 CYBRD1 TUFT1 ENO2 HDAC11 NFE2L2 SAP130 SMG8 ZFP90 CEP170B ZMYND8 ARNT2 SEC61A2 SH2D4A MATCAP1 ABI2 HDAC10 EML1 C5orf63 STAMBP TRIM62 ABHD8 ZNF559-ZNF177 SYT15 EOLA2 RC3H1 DDX23 ALDH3A2 FBXO31 LRRFIP1 CFAP68 BRCC3 ZNF426 CYBA ATP2B4 MBNL1 NSMCE2 MST1R EIF2AK1 HUS1 PCCA FKRP TM7SF3 FBXL12 ELL VPS26B USP35 ZNF24 RBMS3 BMAL2 APTX EMC7 ZBTB35 FHIP1A PLPP5 GABARAPL1 USP7 MCUB QNG1 TOR1AIP1 RSRC1 NDUFS7 VPS45 PAOX ANTXR1 ELOB SLC4A1AP SLFN11 POLH PMS2 TMEM216 ZBTB21 SERINC5 DAZAP1 WNT5A NSUN2 AFG2B CAAP1 SMG5 MSH6 VXN NOSIP PRELID3A PPIP5K2 KIFBP NDUFAF5 JADE3 U2AF2 PLEKHA2 MAGED2 DHX8 MIS12 SLC48A1 ATP6V0A2 CCNQ METAP2 CASK DCP1B TARS2 THADA PHACTR2 TOP2A POLR3G SLK DGCR8 ECHDC1 RPRD1A MIX23 HGSNAT TTLL7 SLC25A40 EXD2 PGLS ZNF839 SNX6 ZNF20 TGFBR1 IL7R TMEM248 TRIP10 SLC1A5 AIDA KNSTRN TNFSF12 RTTN CCT8 SPATA7 USP34 GLRX5 PPP2R5D RAB4B EIF3J IFT38 ATG4A MRPL32 C1S MTMR12 RRAGB USP5 POFUT2 SFMBT1 QTMAN PI4KA DVL3 TWF1 SRRT APOC1 SMYD5 ITGB3BP SP2 ARRDC1 ZNF511 ISOC2 SRD5A1 PGGT1B ZNF548 ATP5MF-PTCD1 CCDC85C FAH CLN5 RGS5 TNFRSF19 EXO1 RAB5C ZC3H7A DTWD2 SMARCC2 CAT PRKAR1A RBM6 SLC6A6 TMEM184C RNF31 GPHRB

Column: 12276_2024_1289_MOESM5_ESM.xlsx-brca_tumor-Unnamed_0
Genes (428): AP1S2 ZMYM2 TUBB6 ATXN7L1 TERB2 LSM12 INO80C BLTP3A PRRT2 PDE4DIP STX18 EOLA1 ETV7 UMPS ATF7 DNAJC17 DBF4B MORN2 CYP2R1 YIPF4 MRPL43 BCAS4 ABLIM2 C2CD2L TRIM65 CD47 ZNF655 ARL17B MTNR1B PSIP1 PPP3CB ARAP1 MORN3 ADH5 IL18BP CAPN10 UBE2B CROT NDUFA3 TREM2 FABP1 WNT2 FAM124A ALB LYRM4 RTRAF MUC20 SLC16A3 MFN1 TSEN34 SRD5A1 SLIRP GSTM3 ACSM2A PRDM11 REEP5 STAT1 ECE2 MED16 PCGF3 FAHD1 GHDC CERKL TSC22D1 CSNK1E KLC1 ADIRF RPL15 UBE2K ACSM2B OSMR HBD STX3 C2orf15 RAD1 NTPCR SLC6A16 GPNMB CHRNA5 PPM1A CDCA3 ZDHHC8 CSNK2A1 NPIPA7 CAMK1D NMD3 MTA3 BORCS8 GARIN2 ZNRF1 NUTM2D LAMP2 KIF16B CDC23 PKMYT1 ZC3HAV1 TMEM14B SLC2A13 RPL28 HDAC9 BOC ATPAF1 WWP1 ATP2A2 ULK4 FXN RNF220 METRN AK9 NDUFB2 USP29 SERPINF1 PTDSS1 KICS2 PPFIA1 ECHDC1 CDKN2A B9D1 C5orf46 ELK4 SMDT1 SPIDR ZCCHC10 NIN ELAVL1 IL17D MKLN1 TEX30 C12orf76 RPL23A EPB41L5 SPTB C19orf25 FAM187A NOL4L POLD4 NFIA COL10A1 FOXN3 MUC12 LRRFIP1 SLC35G1 PSMD9 DTNA CCDC9 PPOX CPSF6 HGF ALG11 ZNF599 SLC16A14 SP110 MSH2 STRBP ZNF428 CIAO2A MSRB2 MXD3 CYLD MARCHF10 PCNX2 MROH1 ALG9 APH1B ABITRAM RCC1L PNPLA4 TBXT MYO15B C4orf36 FAM162A CEP104 KALRN NDUFS2 ARHGAP26 ASB1 BRI3 PSMG4 MAD2L1 MYO18A LARGE1 PCLAF SLC38A6 OAS1 SEC61A2 LHCGR SCUBE2 ERCC1 CEACAM1 ERAP1 SLC36A2 RMP64 SMOC2 XAGE5 TOP2A SYNCRIP KCNH5 ADD1 ELOF1 TNC SMIM11 RETREG2 CFAP157 RBM17 NIT1 MED28 PCDH11Y MRPS25 SBF2 KIAA1217 EIF4A2 NRG1 TCAIM NIT2 RNASEH2B VCF2 STIM2 LYRM2 FBXO22 JHY SUB1 MAD2L2 CIMIP6 SULT1A4 MIA3 ZNF207 FAM13A MLLT10 SLC39A8 PPP2R1B NGLY1 NR1H4 GLMP KDM5C H2AZ2 MAX PEX11A SLC5A12 PAM16 PXMP4 RBPMS SLC4A8 CEP78 MZT2B FBXL2 OBSCN NBPF14 FNDC3B PCTP SSBP1 ANAPC15 SEPTIN8 PLEKHA5 SCAF11 ZC3H8 DIPK2B FOXR1 EPB41L4B CAMTA1 ZNF765 GEMIN6 ERI2 GXYLT2 TERF2IP MDGA1 RASA4 TSG101 DNAJC5G PPP2R5C ASXL1 CYFIP1 DYM TAX1BP1 FLT1 CLDND2 GLIPR1L2 VPS35 OLFM2 PCLO CCDC142 P4HA3 LRRIQ3 LMNA LFNG SLFN13 LGI1 ATP6V1B2 THG1L ANTXR1 SLC19A1 PIK3C3 ZDHHC18 PARD6G DEF8 RPS24 ZNF438 STARD5 MIA2 SAP18 ATP6V1D HMGCLL1 POMT2 MRPL17 TMEM196 PABPC1L MBTPS2 JPT1 EEF1E1 ELOVL5 WDR62 SLC9D1 CDH23 ZNF385D KCNC4 ZBTB8A AMY1A MOCS2 BCL7C OGG1 PHF3 PPP1R12B NSFL1C ZDHHC6 VAPB DFFA CLDND1 USP31 RAMP3 PPP5C FFAR4 ANXA11 PARVG CEP43 MRPL23 ST8SIA1 BET1 TMPRSS11D ARMC9 SSR3 MRPS14 FOXK1 SLC25A4 TAB1 TMEM177 PIGF DIXDC1 RUVBL1 CCNDBP1 TANK SLC44A1 KCNQ2 CPT1B TMSB15B STMN1 MSR1 RBM4 HPS1 H3-3B ADGB SERF1B PPIE GTF2IRD2 C2orf68 ARHGEF39 ACOT11 TBC1D7 BEAN1 VMA22 AGAP1 ABI2 NR2C1 NFASC ZBTB25 VAMP2 TMPRSS13 PAQR6 ARK2C PLPP5 JMJD6 RBFOX2 SPATA3 EIF2B2 FXYD6 NPHP1 AP4S1 IFT25 TARDBP MECP2 GLG1 NSUN5 PCBP2 RNASEH2C SRSF6 RPP14 PCDHGA2 PCSK7 NLGN4Y RBCK1 KLHL29 SLC35A2 DIAPH2 TCEAL6 ABCF2 KAZN C17orf58 ENDOV ALG13 ECM2 SPARC SFXN2 PCGF2 NCDN NCAPG RPL31 ARHGEF9 KIAA1328 SH3TC1 PHF19 B4GALNT4 GMNC TAOK2 ESAM MRPL11 SHLD1 TCIRG1 EPM2A AKAP9 ATAD5

Column: 12276_2024_1289_MOESM5_ESM.xlsx-brca_normal-Unnamed_0
Genes (587): SEC61A1 DPEP1 RNF146 MED12L TMEM201 AFAP1L2 GAA RABGAP1L CRYBA2 FBXW11 TTC38 VPS9D1 HAGHL COL12A1 MYBBP1A NSD2 SLC68A1 ERH TNRC6C LANCL1 NDUFB3 RAD54B NT5C2 EEF1A1 ADPGK KNL1 IGSF8 ZFTA ADAMTS12 COTL1 SP2 SMPD1 GOLGA2 RPL13 ATP2C2 SEC62 APEH CCAR2 DNAAF3 LSM14A ANLN ADGRB2 PEDS1 SAT1 LEMD2 ZFAND2B SLC25A13 PSMD3 CD300LB SPAG7 KIF21A PCNP RALGAPA1 PRKCZ RDH13 MANF EPC2 THNSL2 ZNF845 IFT27 CHEK1 PAPOLA MTCH1 FURIN RASSF5 CFH SMPD2 BAZ2B CIZ1 TRMO CDC45 EWSR1 MMP10 ING2 NANS KIF2C TSHZ1 CENPA TNNT1 FAM89B FAU SNRPB CFAP97 POLR2K PHF11 FIBCD1 MT2A KCNJ11 SUFU CAPZB CYB5B UBAP2L HNRNPU IGFBP7 ZBTB14 MPHOSPH10 SPRED1 DDX50 SSU72 PAFAH2 ADCY5 CDH5 ZNF706 CDC25C MMEL1 STMND1 CD81 PKD2L1 THOC5 PSAP NSMCE4A SLC22A11 TRIP10 NUP54 IGSF3 PPID BFAR MSN VCP EZH2 ST6GALNAC4 PLEKHA7 PPM1B GEMIN4 IDH1 F7 TEAD3 PTDSS2 CHPF INTS2 DNAJC2 SRSF7 INTS8 SNRPA1 NUSAP1 CLK4 STRA6 DMPK OSBPL9 RBM14-RBM4 ZNF579 TMED4 CXCL12 C19orf12 CCDC175 TADA3 MID2 KCNH2 CLDN7 H3-3A WTAP ERCC2 MAP6 BCS1L NT5C3A FDPS KIF23 EPYC PANK2 OIT3 MRGPRX4 CEACAM5 TUBA1A ARHGEF16 POLD3 XXYLT1 TRA2B KRT8 DMWD CRYBG2 EMC8 LAS1L VIM WIZ PAF1 SLC25A25 PTS IFI16 HOXA7 ITGA6 PLPP1 PES1 ARHGAP21 OSBPL6 MMP13 PNKD LIMS1 ERMP1 IGFBP3 MINK1 NDUFAF5 ATP6V0D2 ETHE1 CIAO2B TDRD6 GOLGA4 FAP DNM3 POLR3D ELAC2 SVIL COL16A1 PPP1CA ARHGEF2 CTNNB1 ETF1 GPATCH4 PLP2 SBNO2 TNR CLASP2 TP53I13 MBNL1 RHAG MRPL32 ZYX CPEB2 IRF7 HSP90AA1 COQ5 SNRPD3 PTPRF INPP5J DNAJC19 TP53I3 THUMPD1 SREBF1 PEX1 DMD MAP1B MMP11 TMX2 SPC25 ANKMY1 IRAK4 EXO1 ZNF619 PLXNC1 CD177 KLF13 ISG15 PLEK2 DNMT3A PPDPFL NFKB2 C9orf72 PANX2 YTHDF2 CCL2 ASCC2 PARVB CHTOP COMMD1 RCAN2 GDAP1 CYB5R2 ARHGAP24 GBP5 SMIM7 GMNN THSD4 RSRP1 ADIPOR1 SPOP MSMO1 UFM1 TIMM17B CTSL DUOX1 RUMY1 MELK PTP4A3 EPB41L2 U2AF2 ZBTB22 QNG1 EGFL7 TDO2 IFIH1 MAPK15 TXNDC16 HNRNPL DEGS1 NOP53 SDS RAB11FIP1 PEX6 EIF1 SEC24C PRUNE2 MX1 GFOD2 CDH2 SPI1 RRM2 BCAR1 MRM3 PROC CLDN12 CYGB PPAN PSME3 CNIH2 EML5 ERP29 COL11A1 HYPK B4GALT7 SHKBP1 NR2C2AP ZCCHC8 TRAF2 SPRY4 CEP55 LTBP1 HPN XPO7 RALB P4HTM VAMP1 ACSF3 CYB561A3 SNRNP70 CLK1 PEX19 NFYB WDR5 TMEM184B DPP3 TRAF7 PAQR9 MAP3K7CL IL34 MAP3K20 EFEMP1 PPEF1 STRAP GRM4 RPS6KB2 KIF18B MREG INTS13 PIH1D1 ORC6 PIGG GART ORMDL3 NCBP2 SLC20A1 EYS RSAD2 TOM1L1 DEFA3 ZRANB2 FCAMR ITPKA MAGEA2B CGN CHKA AIFM1 NUDT7 BABAM2 SEC11A UQCC6 PDCD11 FBN2 CLEC2A TMEM62 GRB7 ATF6B UGP2 GSDMD HDAC2 FRG1 SPON2 RRP12 YWHAB DNAJA4 SELENOV LYPD6B NOSTRIN WASHC3 ZNF606 FAM193B TMEM9B SLMAP TBC1D14 CAPN1 RXYLT1 CYB5R3 MND1 SEMA4F SPZ1 PLEKHA1 BCAP29 RHOBTB2 PBK PARP2 FHOD1 PRMT2IP SCG2 GRIPAP1 HNRNPA1 TTYH3 LUC7L FAAP100 OR51E1 DQX1 COL4A1 CDKN3 BSCL2 EDNRA HSPA14 DYNLT1 NAP1L1 MCM7 LNX1 MOXD1 PARP9 MMP14 ADAM15 POLL LMNB1 ORMDL1 SLC25A15 TMEM45A ATP6V0D1 CREB3L4 ATG16L1 E2F8 TEX36 RBM38 PYM1 EIF4G3 GSDMA PTMA TWF1 OXSR1 WDR46 DYRK3 COPS8 UBE2Q2 SYNGAP1 DCPH1 CCND3 RB1CC1 NAGPA ZXDC DST VSNL1 KEAP1 SNX9 EIF4A3 NTM NCBP1 COL5A1 AHSA1 LYPLA2 IL1R1 NAP1L4 CEMIP MB PRRG2 OLR1 TMEM126B UBTF AURKB THAP5 COL4A2 GLTP UBL5 CYTH2 SLCO4A1 ARAF MT1M TTC39A CAST MACF1 HAPLN3 TRIM36 STIP1 P3H1 DHX40 ADAMTS2 HTRA3 RFXANK WT1 YIF1B IL4I1 PCYT2 NAA10 TPO SLC20A2 HARS2 FKBP15 MICOS13 MRPL42 OGFR YBX1 IL27 DZANK1 RFC5 MPST UPRT SKA3 RRM2B CD320 BUB1B SPP1 FASTKD4 PKP2 MLKL FIGNL1 RAB15 UGT1A10 BCLAF1 CACNB1 TMPRSS2 CCNB2 RAB26 SRGAP2 RNMT KAT2A TEX55 SUGP2 BTN3A2 SPATS2 DDX23 COPS5 AAK1 FABP3 SEMA3A CDK1 NOP58 NUBP2 GPR139 ZNF561 ATP5F1B TM2D3 E2F7 STIM1 RFFL MAGOHB POM121C CRABP2 DPH1 DNAJC14 ROM1 POLR2B AIM2 LRRC1 COL6A2 COPS4 PRPSAP1 ADGRV1 SOD2 DOCK8 KIAA0930 COP1 SLC22A5 IVNS1ABP CCDC34 TECR ZNF75A ADAMTS16 SDC1 SGO2 PDIA6 AMOTL1 OGDH REDIC1 TBL3 AKAP13 ITPKC NUDT4 RPL32 NFATC2 ADAMDEC1 CHRNA6 PSMA7 GNAL TMED1 TMC6 ACTL6A RAD54L ZNF649 NUF2

Column: 12276_2024_1289_MOESM5_ESM.xlsx-coad_tumor-Unnamed_0
Genes (546): RNF17 CROT MAP2K3 CRELD1 PRDM11 H2AZ2 DNAJA4 EIF4A2 MDN1 POFUT1 FAM124A YIPF3 DIO2 VPS13C UBXN6 RIF1 ZNF814 C12orf76 MAP4K2 DHRS12 TTLL2 NAPA GLYATL3 ZNF322 AFMID MAPKAP1 POLR1C ESS2 RBM4B PPP2R1A BEAN1 COMMD5 KNDC1 FAM3D GABRG3 ACSM2B SMAD6 CBY1 COQ4 SCTR SYTL4 KALRN ZNF263 IMPG1 NFATC1 TPI1 DMKN ZNF771 TMEM240 THAP2 TLE2 SYTL2 TMEM120A UQCC5 TOP3B MTMR10 TAF5L RPL3 DDRGK1 ATAT1 ANKRD13B LARS1 TFAP2B WDR83 PCSK5 PCDH1 GIT2 CFAP251 DUSP10 FAM187A IL17D PTCH1 SUPT16H GLYR1 ABHD14B PPP1CC PCDHGA2 SUMF2 TTC22 IL15RA CDK20 S100A2 CFAP54 KLC1 RFC3 USP31 EIF2S3B ZNF76 RPS23 SNX12 NDRG4 RNASEH2B MINDY1 SEPTIN8 VRK3 EXOC7 OAS1 PRKCA PSIP1 RHOT2 ANTKMT MMD2 KLC4 ZCCHC2 ARMC8 NPHP1 CD163L1 FMN1 ALG11 HGD STON1-GTF2A1L UNC119 EPS8L1 L3HYPDH PFAS ERN2 VCF2 LGI1 SERP2 AUNIP B4GALNT4 FPGT-TNNI3K C4orf36 KLF3 CLPB PLG GEMIN6 PRRG1 MKLN1 KATNB1 DSG2 ATAD5 HSPB1 SULT4A1 SORBS2 FBXL22 CDK18 METTL26 PAX4 CELA3B NPR2 STYXL1 AIP DIXDC1 MED8 CLYBL FBXO27 RALYL WDR45B CAMK1D IL17RE GPRC5C OCEL1 DHRS11 TTC17 GPRC5D GRN PHKG2 PCMTD1 MBD5 TMCO6 CALCA MORN1 NIPAL3 SLC17A4 CCDC40 ZNRD2 NUDT1 RAD51B STARD13 GARNL3 CD160 EOLA2 MAP3K12 LYRM2 ITSN1 NCAPG TRPV4 DGUOK CTTN RABL2B SLC22A23 HPS3 GBA2 EIF4E2 CYP3A5 PPFIA1 ECHDC1 ZBTB25 HACD3 SULT1A4 WNK2 MYL6B PCLO RBCK1 CHM NCOR2 COL28A1 CES2 DYNC2I2 VWDE SMPDL3B IKBIP GALNT10 BRD9 UCHL5 ZNF257 DIPK2B LENG8 MED11 PRR15 CSF3R E2F6 SLC2A13 STK11IP CEP68 STXBP2 PPP1R7 GSTM3 SIK3 HSD11B2 UPP1 IFT25 SPTB TTC38 CDK16 TXNRD2 MKKS PSMG4 RMND1 PDPK1 SPIDR TCEA2 RABL6 ELMOD3 ATRNL1 ACSF2 S100A6 AK9 TMEM258 CALCOCO1 KCTD17 RASSF7 HTR4 AP1S2 RNF19B BORCS8 BANF1 TMEM125 KIAA0513 CTNND1 FNBP1 PROSER1 CLDND1 CDH23 ZC3HAV1 TEFM RPS9 CENPT CDCP1 USH1C UQCR10 SLC38A5 C5orf46 C19orf25 TTLL10 DBF4B TNFRSF10C NDST4 PPP1R12B NDUFV2 MYO19 ARAF PKP3 ERI3 LEMD1 MROH1 SIM2 TPM1 NTPCR COL10A1 HID1 STX2 SRCIN1 ASB1 SNAP29 RHOC CHRNA5 PHF19 MCM3 FLT1 BCAN CCDC88B EDF1 RAD23B ACADVL ANTXR1 ACTL6B HNMT LIMK2 DNAI1 GRIN2B NFIA THYN1 CTNNB1 PTEN EGLN3 ZDHHC3 FAHD1 GGCT PPARG SGMS1 NDUFB4 TBC1D8B ATRX CD47 DNAI4 DPP7 PDLIM7 BCAM CFLAR ELK4 EXD3 ST6GALNAC1 CERS5 VASH1 AGAP6 PDIA3 FGA RIPK3 SSH3 MTFR1 ZNF397 JMJD6 TGIF2 IL11RA SYNJ2BP-COX16 IFT20 TSC22D1 PEX10 OBSL1 SF3A2 WDR90 RBFOX2 ATP2A2 ZNF3 ZNF462 GPR107 SLC6A15 ARR3 SYNGR1 ERICH3 PREP SNX5 DUSP11 PHYKPL ZNF578 NAT14 PPIE ETHE1 PHKB IL33R MIGA2 RHOF ZFPM1 CRBN SPARC SCLT1 ANKRD9 STMP1 LRR1 GYS1 MRPS17 KCNAB2 ZNF7 KLHL42 MPND EOLA1 TMPRSS13 ARHGEF9 MINK1 GRINA SLC13A3 ADNP REG1B DNAJB6 MRPL43 ANKRD10 ACVRL1 CPT1A PXMP4 RELA VAMP2 PNCK SRSF6 PCDHA9 THG1L BLOC1S1 GABRA2 MAT2A RECQL4 HOOK2 HAUS4 EFTUD2 EIF3D BICD1 ABCD3 ABCD1 RBPMS RNF216 RPL18 DENND5B HPS1 CHCHD7 RERE ANKRD29 CRACR2A TM2D3 S1PR5 TRIM65 ADHFE1 CLCN2 ZNF675 RUVBL2 PHB1 CCNL2 RMP64 PASK PIGG LYN ZDHHC24 CD46 ECSIT OSBP2 PLA2G6 AZGP1 SRI MRPS14 CCNL1 ISCU NECAB3 SLC44A1 FRS3 HBP1 ZBTB45 CHMP2A RPS17 CDK10 TPM2 ANKRD49 TMEM8B CALML4 SGSM3 PRRT2 GPATCH2 MYO1A FAM50A EIF3K HDAC10 BRCC3 LYNX1 RSL1D1 PARP12 APLF TBC1D17 AP1G2 SPATA24 SLC4A10 CCDC157 QDPR LRRFIP1 ZNF169 C2 BCCIP STRIP2 SRSF10 MAN2B2 SMTN TBC1D4 ZNF525 OSTN ACSM2A CDCA7 ZDHHC8 RNASEL PPARGC1B ACOT8 HSBP1 ZDHHC18 WHR1 TNFRSF1A CPAMD8 ACOT2 CENPU ST7 PTOV1 LANCL2 PPP3CB PEX13 EPB41L5 FOXK1 ECE2 SCARA3 CSAD USP48 BACE2 GLS ABCC3 ZFAND2A LCAT NFASC TRPM4 PABPC1L MSR1 TCF25 GDA FMNL3 P4HB BBS9 ADIRF ZNF710 GTF2IRD2B HECTD4 SEC24A KIDINS220 CDKL5 PNPLA4 ACOT12 PPP2R5C ATP2B3 NCAPH2 RAD50 KCNMA1 SLC13A1 TAFA2 USE1 MCEE MLXIPL NECAP1 NHSL1 LARP6 ATP10B EIF2B3 DTNA MAF CENPM

Column: 12276_2024_1289_MOESM5_ESM.xlsx-coad_normal-Unnamed_0
Genes (393): SLMAP MYADM MAP3K6 MMP10 UBE2Q2 ZCRB1 SNX10 OTX2 DNA2 KLK9 BPNT1 CSF3 RPH3AL ZDHHC12 EEF1AKMT3 AHCYL2 RALGDS RARB LAIR2 ISOC2 YIPF2 PDIA6 DMD MMP11 SLC8A2 LANCL3 INTS15 FPGT SMARCE1 MMP14 ACTN4 SLC51A PTS GRAMD2A STX4 DHX30 LPIN2 ZBED8L TMEM106C ASPDH NIPA1 PODNL1 CAPN2 DYRK2 SPP1 VAPA TRIP10 NRP2 PPP1R12A CHD4 NR2C2 MSLN CIRBP PIGV AMFR FIS1 TRIM36 MTHFD1L ITPKC ATP6V0D1 ARB2A LSP1 SPACA9 MAP3K20 NAGPA WT1 MTRFR PPID CDK1 NT5C2 HS2ST1 ELF3 PSMB9 EPDR1 TMED4 SPRR3 WNT7B TRAPPC2L PPP2R5B RGS3 ADAMTS12 IL10RB CLK4 NLN MRPL10 ATP2B4 ADAMTS2 KLK6 DUSP15 PLEKHA1 WDR82 MPZL3 RANBP6 NAA35 PIP5K1B FIZ1 KCNAB1 PALM3 GPN1 BCS1L TXNRD3 GPT2 AMOTL2 ZNF26 RHEB ANKRD37 DNAJC19 GSR TMCO1 TEAD3 JCHAIN LMO7 USP1 PSMD3 GCNT3 KLK7 IFI27 TGM2 USP32 SAFB SERPINA1 BCL2L1 LNX1 PUM1 SREBF1 LPO FBXW11 AKAP1 LMNB1 RAP1A NCAPD3 RCC1 ATG9A IPO8 FAM107B SPAG4 ZNF444 CCDC77 RAB27A SLC25A35 OXR1 EPB41L2 GTF2F1 SPRY4 TMEM210 AKAP7 LHCGR CEMIP HCFC1R1 APOA2 CPOX ADGRG6 ITPRID2 SERF2 NIPA2 MESD ADGRA3 TAGLN MORN5 CAD ERBB3 RUMY1 RFWD3 PLEKHA5 CLK1 SRGAP2 TGFBR3 HMGCL ANLN PLA2G15 ZNF514 KDM2A PNKD YME1L1 P2RX2 PITPNC1 SMCO4 CBY2 GNPDA1 KRT17 DNMT3A BEST1 KRAS KIF16B MBNL1 OLFM2 CCL2 FNIP2 RAB30 GLTP FAM156A OARD1 VSNL1 KLC3 PPEF1 AOAH KLF2 OLR1 ATP5MF-PTCD1 SMS CHDH PCSK6 KHK SALL3 EVA1A NCAM1 CACNA1A CCDC34 KRT16 UGT1A6 PEX19 CIAPIN1 PTMA ZBTB22 MAGEA11 FAU MMP3 MVD SPATS2L RPS19 RFFL DDX55 IFI30 KLHL28 SLC3A1 FZD6 ETNK1 GPRC5A CD55 BTBD3 TOMM7 PLEKHB1 PDCD6IP EMP1 TBC1D14 GABARAP SEMA3C TMEM116 CWC22 REC8 MXI1 THOC5 ACSBG1 TMBIM1 TMEM45A AMOTL1 NIPSNAP2 AKAP9 OTX1 SUMF1 TMEM151B MAGEA3 INPP4A ENTPD5 PKM TMEM184B TUBB3 HMGCS1 RASSF3 SLC38A2 PRSS22 CNPY4 YBX1 PECAM1 PSMA4 BCAR1 DHRS2 FAM13B SPOP NAALADL1 CAPRIN2 THNSL2 AGAP3 ALDOA NFKBIB RBMX COL5A1 ETF1 KDELR1 OPRM1 MMP13 VAMP1 PXN PROM1 SLC25A45 TRIB3 MSN DDX50 ARF3 BCL9L HTRA3 MX2 COL12A1 OSBPL9 STIM1 SEMA3A ATF5 PCBP4 CXCL12 DNAJB1 CAPZB TNNT2 CPEB4 SOD2 PGPEP1 PTP4A3 MPHOSPH6 SPON2 SVIL MELK STAG3 ARID3A CIPC OSBPL3 TBC1D3F CD9 GMNN TRAM1 CRB3 LY6E UBE2O PDGFA SLX1B ASGR1 ACSS2 SLCO1B3 ACVR1 RINL AVIL POLR2H CFH NDUFA11 NOTUM COL6A2 FAF2 PGCKA1 NUP155 SKP1 DNASE1L1 FANCG NAP1L1 CYRIB RPF2 CYTH2 CD82 SYBU BANF2 RAB5C APC2 CHST12 FADS1 KANK1 THOC2 TSKU TG NCBP2 MFF CTNNBL1 THBS1 COL11A1 NQO2 ING2 DNAJB12 TACC2 PHAF1 CHCHD3 IFT27 CAPN5 ENO1 PAH SUPT3H TRPM2 NFATC2 HADHB MAST2 NFKBIE MYL3 TRIM47 TRIM14 CYFIP1 LIMS1 PRR19 TBL2 WIZ METAP1 ESR2 GART STOML1 TMEM87A KIF22 CLASP2 LTBP1 GTPBP8

Column: 12276_2024_1289_MOESM5_ESM.xlsx-hnsc_tumor-Unnamed_0
Genes (284): NRSN2 CDC27 ADHFE1 EIF4E1B ANTXR1 THYN1 GPR107 GNL2 PIGK CUX1 DCBLD1 H2BC18 RNF130 MEIS1 MYO1B H2AZ2 GRM7 TRIM65 AMY1A NDUFB4 KMT5B VWA5A CFAP221 CFAP61 FRMD4B LANCL2 WFDC6 VRK3 ZFYVE28 ST7 ADAMTS19 ASB1 ATP2A2 PNO1 CEP68 MAMLD1 DRAP1 RPS14 GLS SIAH1 KLHL42 SERPINB8 AP4S1 ANKRD42 TBC1D17 AK7 ANTKMT FBXO3 OBSCN CHMP2A NCAPH2 TNC PPP2R1B RASSF7 NDEL1 PHF12 C1QTNF6 PARP8 NDUFA2 FPGT-TNNI3K ZDHHC18 SAP18 ATP5MF ZNF320 DGCR2 DNAI4 RAD1 FBLN1 DHRS12 C19orf47 NDUFAF6 DIPK2B DNAJB11 VAMP2 RPS29 ESR2 MBD5 WDR87 SEMA4D TOP3B MPHOSPH8 ADSL COX7C ISLR TMEM134 RNF4 BCAS4 SPAG16 MROH1 ABI3BP BPIFB6 ITSN1 WDR26 NDUFV2 GTF2IRD2 SDR16C5 MYL6 UQCRB UQCR10 FRMD3 FAM234A RIPK2 RCC1L SLC13A3 SHLD3 DOLPP1 RASGRF2 MSR1 BBS12 DOCK5 AIP RMP64 MAD1L1 PIGQ NPL NCAPG RTTN DGUOK PFKFB2 C4orf36 GRAMD1A JMJD6 RPS7 MAN2B2 CCDC142 CCDC93 TSN UGT3A1 NDRG2 PXMP4 NEMP2 ZNF655 COL10A1 DRAM1 RPL11 FAIM FBXO42 ECHDC2 GARIN1A NNT SF3A2 TFAP2A SAXO2 GRK3 UPP1 TXNDC17 WDR27 SEPTIN8 DENND5B ARHGEF10 TP53RK BCAM LARGE1 EXD3 PPIE ALS2CL MTCH2 MXRA8 CTBS LAMP2 PTHLH NRBF2 MYOC TRPA1 PSMC1 TEP1 SIGIRR GPM6B OBSL1 SRCIN1 NDUFS4 MCM3 C12orf76 CDH7 ALG11 CROT AMY1B LARP6 OBP2B PBX1 TCEAL6 CCDC157 PSMD12 LRRFIP1 DIO1 ADIRF IFT25 VEZT ZNF200 CNRIP1 MAP3K13 DDX46 CTSC SLC52A1 RFESD CHRNA5 FAM120C ETV7 PNPLA4 ACOT8 HDAC9 RPL22L1 IL17D ZC3H8 HOXA10 COQ4 ERI2 AK9 EXOSC10 GEMIN6 P4HA3 DNAJC17 PCTP SH3TC2 SCO2 BOC TM2D3 CCDC9 FMNL3 CCDC40 RABGAP1L CEP44 DNAJB2 C1orf52 NFASC SMG7 TMEM120A SPARC CLPX SCGN AGFG1 GSTM3 PIP4P1 MED28 APH1B CPT1B PDE4DIP MRPS34 PCLAF TSEN34 NTPCR USP4 TCAIM PHF19 FARP2 ATRX ZNF865 POLR1C RYR1 RPL23A SKAP2 UBE2B TSPO AP1M1 MIA3 SLC35E1 YIPF4 MRPS17 ZNF322 LIMK2 PIK3C3 KDM6B FILIP1L CALML4 AP5M1 PCSK5 RUVBL2 E2F6 SPIDR EPB41L4B PHB1 KLHL29 MRPL20 MRPS14 THOC3 CFAP54 CLIC5 PHF14 CFAP65 TERF2IP TCEA2 KRABD3 SLC24A5 TCIRG1

Column: 12276_2024_1289_MOESM5_ESM.xlsx-hnsc_normal-Unnamed_0
Genes (267): IFI16 PDLIM7 HOXB3 VAMP1 TMEM87A SLC44A2 LYPD8 FMO5 PDGFRA ANO8 EHD2 ING2 DNASE1 PRRT3 REC8 IL1R1 ADAMTS2 CBX4 SPINK1 CREBBP DHRS2 PICALM STAM COL6A2 MPP1 ACP3 ORC6 ERBIN LNX1 RECQL5 SP1 MTRFR SLC15A2 DENND6B DNAJB5 EPPIN ADPGK NABP1 OXSR1 NOTUM PLEKHA5 GALE CD81 PLEKHG5 CTR9 NETO1 ADAMTS12 ENTPD5 PTPN18 TPRG1 PAX5 CEACAM19 USP11 CYTIP POLR3D DPF1 ITPKC CSPP1 CDC25C ACTN1 RBL2 COL5A1 OR51E1 DLX1 LIMA1 RFFL COX7B2 HDAC5 PNKD GNAS IFT27 TUBB3 ZG16B SQOR EEF1AKMT3 TRIP10 DAPK2 TMEM184B POLR2H SPOCD1 CLIP1 CACNA2D3 HECW2 USP2 ADIPOR1 HOXC10 DENND2B PAEP COPZ2 PALM2AKAP2 LAMC2 F2 GUCA1A HOXC6 C6orf132 NCAPD3 PDK2 KRAS PAFAH1B3 FSCN1 CENPA KIF2C TJP1 HSD17B6 FOSL1 CAPZB MAMSTR GJB7 SLCO1B3 MACF1 KLF6 STX4 GFOD2 TPM3 CTLA4 HK3 OPLAH PPEF1 TERT ZNF444 REDIC1 MAP3K20 KCTD7 CYGB KIAA0930 PFKFB3 SH3BP4 LAMA4 DMD TSLIG1 TNK2 TRIM36 RASGRP3 FIBCD1 SMARCE1 BNIP2 FADS1 LAIR2 MS4A4E RAD54L SLC25A36 TMEM201 NUDT22 STPG1 CCM2 SH3GL1 TRAK1 SLC11A2 EEF1D MSANTD3 EFR3A HYCC1 PXN GBX2 KIF22 RFXANK MTFR2 TNS3 ZBED8L PAK4 ADAT3 MSN SPZ1 HECTD1 GTSF1 GDF6 CLEC4E PTMA PPID TMBIM1 LRRC4B MYO6 TMCO5A TJP2 BCL9L POTEI RAPGEF5 YBX1 MFN2 LIMS1 FPR2 BABAM2 TPM2 DNASE1L1 MMP14 SMTN CAB39L P2RY6 SLC25A25 MYL12A SNRPA1 PLLP PLEC DNM3 RGS3 C2orf68 PHF10 NSD2 AFAP1L2 TEAD3 AICDA HTATIP2 ARHGAP22 SDCCAG8 CA9 NAGPA KLF13 TMED4 RCAN2 BCL2L14 MYO7B CARM1 GOLGA4 CXCL12 SYNPO TCOF1 IGF2BP3 GPATCH4 RUMY1 DMRT2 G3BP2 LYST SERPINA9 TBCD IGSF11 PLSCR1 ARRB2 CYP27B1 KLHL28 SLC2A14 CRB3 CUL4B SPATA24 OSM LSP1 WDR5 PTP4A3 DLGAP4 SAMD11 TPM1 SNRPF AQP2 RAD54B CLK4 PITPNC1 FUT3 DNMT3A ADCY7 ABCC1 POM121C ANK1 CLK1 CARMIL2 PKM HSBP1 SEMA3A TSC2 GON4L SRPK2 PTPRS NABP2 MFF ZBTB11 INPP4A PFDN4 WDR20 CAPN5

Column: 12276_2024_1289_MOESM5_ESM.xlsx-kirc_tumor-Unnamed_0
Genes (512): SUMF2 AP1G2 DDX60 NUP85 CDKL5 C5orf46 FRMD3 POLM NFS1 ST3GAL6 PIH1D2 ZNF135 PNPLA4 PREP FGFR3 CDK16 BCL6 TSEN34 TARBP2 ZNF3 SRSF7 APH1B CLDN7 MAD1L1 MED14 RELA ABHD14B CFAP95 PPAN FAM120C NDUFV1 SALL3 RPL31 ODF2 DEPP1 TFAP2A ERI2 UCHL5 VAPB RANBP1 ADAMTS19 EYA4 FBLN1 CTNND1 TTC39C CKB MVK ST7 DDX10 MYO18A NECTIN2 ABCA2 DRC9 JAKMIP1 LIG1 EPHA6 PMPCA CTNS CYB5R3 INPPL1 RBM41 HTR3B RNF130 COG1 ABHD16A HSBP1 ERRFI1 RIC3 DOCK10 TCEA2 HSPA4 NOVA2 CGRRF1 ASL VRK3 MTCH1 RECQL4 ZNF790 SEC31B CCDC142 SULF1 ARAP1 FAM234B PCLO ZNF326 ILKAP ELMO2 GGCT CRADD SRCIN1 PAQR9 KIF1B PCMTD1 ANKLE2 ATP9B VPS54 TMEM8B PHKB TPI1 UBA52 RPN2 TRDN GNL2 ISCA2 EMX1 PRPF39 ADAMTSL1 WDR13 CP RALGPS1 VAMP2 CCDC81 TP53BP1 CEP89 SMG7 SLC11A1 KLK3 ECHDC2 SF3B1 ATP6AP1 DMPK ADHFE1 RBM6 TTC29 WDR75 ZDHHC11 CLDND2 VPS13C DCBLD1 LUC7L PHF19 ZC3H7A NANS CEP68 LZTS1 NDUFAF6 NPRL3 ALKBH2 NEDD4L GRSF1 KRABD3 CDK18 SYTL2 DAAM2 ABCB8 CPT1B BCL7C PRRG1 RSKR UBE2K ZNRF1 SIGIRR RPS20 CHM DCLK2 GAK PLSCR1 SPC24 SUGP2 CCS KHNYN PAWR PRELID1 ZNF320 MED12 SKIC2 BRF1 DCTD KHDC4 CGREF1 DMTF1 CFLAR TAP2 PIK3C2G ALG11 SYNPO2 SPAG16 NDUFV2 SLC17A3 RABGAP1L ECHDC1 FBN1 FCGR1A MRPL35 SYNJ1 PSMG4 ETHE1 TNFRSF18 IZUMO4 CEP78 COX18 CHD2 DMGDH MGST2 NDRG4 HGF ADRM1 CRELD1 CHRNA4 MCEE STXBP2 RABL2B DCD NIPAL3 RINT1 PPP2R2D AGAP6 POLG NISCH HMCN1 SGK2 CAPG KCNMA1 ARHGAP45 SAXO5 OAZ3 USP40 MED8 CRYZL1 NTPCR EFHC1 PLA2G4F TOP2B IFT81 PCNX2 TFEC TBC1D17 OSBPL3 CFAP100 WFDC2 ZBTB25 HOXA10 YJEFN3 COX19 DNAJC17 PIM2 PLCZ1 ZNG1A NXNL2 FFAR4 MAN2B2 ISCA1 MED24 FUCA2 CERS5 ZNF721 DUOXA2 CASZ1 DBF4B HOOK2 NUDT16 BDKRB1 ENO3 JMJD6 IDH2 ARFIP2 C6orf136 MRPL11 ARAP3 KNTC1 SLC35D2 C9orf85 CCDC40 KRTAP5-10 WDR90 ABLIM3 AKAP8 NAPA SRP19 PRKDC MYO19 MLXIPL ZFR SLC15A4 BMP1 ITPRIP VWA5B1 TRMT9B DEF8 BCCIP DHX34 FANCD2 NEK6 TAB1 CLEC2D NHERF4 SEC22B SERP1 USP4 ABHD14A SH3BP2 CDH18 HECTD4 WDR6 AMT METTL17 PCDH15 PIGG FAM162A DNAH10 PITRM1 UPP1 ECSIT RPL21 TCEAL6 FAM187A NAALADL2 ABCG5 PSG5 DEK PLRG1 POLA2 APLP2 TBCK ANPEP MIOX ABCC3 OCEL1 INTS3 KIF27 NTNG2 ADSL DGUOK THG1L KIF1A PRDM11 PCNX4 TP53AIP1 ZNF449 GABARAPL1 PHF12 PCDHGB6 DTX3 AHCTF1 LARP7 SPAG11B COA3 MFSD6 SGSM2 CFAP61 DYNLT1 DHRS1 MSR1 CSAD NDUFC2 GABRA2 METTL3 KAT2A ICAM5 RNF216 MASP1 TBPL1 SLMAP ITPK1 AGR3 TSC22D3 RPL3 ITSN1 PARP12 TSNARE1 PRRC1 FTH1 THRA THAP4 CCNL1 GTF2IRD1 CYB5A SERPINF1 LNX1 SNX14 RASSF7 ZNF266 ME3 HIVEP1 BEND6 LLGL2 NR1I3 CRB3 ABITRAM SCFD1 RNF212 MRPS14 SEC24C KDM7A SYNGR1 DIPK2B ESAM CTNNB1 PCTP AKR1A1 TRAF3IP3 PRRG2 IFT25 ZCCHC8 IFT172 LIAT1 FLT1 UMODL1 SDR39U1 CCNC CDH3 ORAI3 STAT1 PCMTD2 MCCC1 EIF4A2 UQCRB PTS MRPL32 FAM50A CLEC16A IGF1 ZNF710 FASN SLC16A3 PDIA3 LCE1C RAPGEF3 CDK10 ADIRF VCF2 KDM1A MTMR10 USP12 MIGA2 MIA3 ZG16B FAM193B PCDHGA5 ZFC3H1 UCKL1 PDGFD ZNF44 CENPC CCDC159 SRI JMJD1C EMC8 ALDH1L1 TMEM165 RPL15 ADORA3 PSMA7 MICOS10-NBL1 SRSF6 LENG8 NOP56 SAT1 ZCCHC4 IL11RA CTSC RIC8B RNF166 SAP18 HEATR6 POLR1C BCL2L13 SPTBN4 DDRGK1 NRSN1 CUL9 KIDINS220 RSRP1 ZFTRAF1 ERP29 USP33 KCNH5 TMEM184C ZNF814 DRAM1 ANK2 SRRT SMDT1 DECR1 RBPMS ZNF195 EMX2 NOL8 LPAR2 CEP44 CNKSR3 NMD3 PRRT2 SYNE2 MCM3 KLK15 PSME1 CALCOCO1 GBA2 CFAP92 KLK5 WDR11 ACADVL PCDHGA6 ITSN2 TMCC1 RUNX2 LAMB3 NSA2 SPG7 LRCH3 BLOC1S1 ST8SIA3 CDH16 CCDC25 UBXN4 GLYR1 PILRA SIK3 RNF19A PI4KB NPC1
